Source: Rummagene, which extracts columns of genes from supplementary tables. Genes are given as human symbols even where the study used another organism, and not in the table's order.

Genes (10): ATF4, BAX, BCL2, DDIT3, EIF2AK3, HMOX1, HSPA5, NQO1, PPP1R15A, SOD2
Column: vetsci-12-01186.nxml-Table_1-Gene

Genes (8): ATF4, BAX, BCL2, DDIT3, EIF2AK3, GAPDH, HSPA5, PPP1R15A
Column: vetsci-12-01186.nxml-Table_2-Antibody

Paper: PMC12737492
